Paper: PMC10918788
Gene lists read by software from the paper's tables and supplementary files (Rummagene). Names were converted to human gene symbols, whatever the organism studied; row order is not kept.

Column: v1.xml-Table_1-Protein_Abbreviation
Genes (17): APOL1 C1R C3 CFH CHGB CHI3L1 ENPP2 FCGBP FGA FGB HP KRT1 KRT9 LGALS3BP LRP1 SCG3 SPP1
